Paper: PMC10589621
Gene lists read by software from the paper's tables and supplementary files (Rummagene). Names were converted to human gene symbols, whatever the organism studied; row order is not kept.

Column: pnas.2307185120.sd02.xlsx-Dataset_S2-Unnamed_1
Genes (95): TADA2B, PURB, NFX1, MED22, UBTF, GTF3C4, TCEA1, STAT1, CRCP, RPP14, GTF2H4, MED12, RPP30, MED1, CNOT11, ELOF1, BCLAF1, MED20, POP4, BTF3L4, RPP40, RPP38, HLTF, MED16, GATAD2B, TTF2, RTRAF, PARN, GTF3C1, MED30, CNOT3, MED27, TAF8, MED19, GTF2E1, MED17, NFYA, MED14, POLR3K, MED23, CNOT6, POLR3H, ATF7IP, MED24, SP1, GTF2A1, POLR3E, SUPT6H, BTF3, SUB1, MED15, GTF2E2, TAF2, MED4, MED10, GTF3C5, YY1, ERCC2, SLTM, GTF3C3, MED31, MED6, ENY2, POP7, TAF4, STAT3, MED8, POLR3C, TRIM28, GTF2A2, TRRAP, POLR3A, MED29, POLR3F, TCERG1, GTF2F1, TCEAL1, LZTFL1, XRN2, PBX1, CNOT10, ERCC3, MED18, POLR3B, GTF3C6, GTF2H1, MED13, GATAD2A, POLR3D, RPP21, MED7, POLR3G, MED25, RPP25, GTF2F2
